Paper: PMC12211723
Gene lists read by software from the paper's tables and supplementary files (Rummagene). Names were converted to human gene symbols, whatever the organism studied; row order is not kept.

Column: 12864_2025_11783_MOESM3_ESM.xlsx-Table_S3a-Table_S3a_2_206_differentially_expressed_mRNAs_DE_mRNAs
Genes (1584): CHL1, RUNX1, CCDC86, FZD7, ASB14, SYT12, PAFAH2, MINDY2, IER5, PIGK, HMCN2, RADIL, TSPAN12, ABHD15, EBNA1BP2, GMPPA, WASF1, FGD3, HBEGF, CCT5, ZNF436, CDC45, CCNI, KIF2C, MDK, LYRM9, ZNF367, CCL2, SMIM5, TMEM140, ARL4A, SNTB1, PLAUR, HOGA1, NFKBIA, NUF2, TMIGD3, CTF1, STX3, RELN, COL4A5, MIEF2, EXO1, B3GALT2, TRIM16, DCLRE1B, NOP14, HSPA5, BMAL2, SIT1, CCDC134, ZGRF1, ACYP2, CDCP1, MPIG6B, FLNB, USP31, HAMP, MTFP1, ATP1B2, GPR156, IL31RA, MGLL, LYNX1, SIAE, GPNMB, TPPP, DNAJB11, CRYAB, TREH, NUMBL, LRP2, PCK1, KCNIP2, ENTPD4, SLC30A3, GPM6A, YPEL2, MPDU1, RNF227, OPTN, RUVBL1, NPY1R, DBP, IFFO2, PADI2, NOLC1, SH3KBP1, MAPK4, APOA1, ANKRD34A, DUSP10, PPDPF, COX7A1, ARL2BP, PARM1, UBASH3B, UBE2C, FMO1, METTL24, BTNL9, TMEM100, CACNG6, HIF1A, LRRC10, PVRIG, ANO2, TSKU, MAPRE2, MPZ, MET, CCN4, ZNF365, PDE4C, BCAT2, ACTR3, RAN, LZTS1, ASB5, CHORDC1, KNL1, POLA2, HAPLN3, PCSK1N, SLN, APOD, PLAAT1, SLAMF7, YBX2, UBE4A, SEC61A1, PDGFC, TMEM47, ADAM11, IP6K2, PDGFD, SLC2A4RG, ADAMTS17, SKAP1, STRADB, TRHDE, SERPINB2, RORC, EXD1, IPO5, CENPN, KCNJ4, TET1, FLRT2, PCP4, COLGALT1, PAPLN, TGM2, AAAS, CA13, COL12A1, E2F6, DOT1L, CHST7, SCML4, WDHD1, ARMC2, ADAM28, SLC38A5, TSPAN7, FBXO40, LRRC9, GPR20, NTRK2, TMT1A, NOP9, CD8A, CLEC2B, NOSTRIN, CDC25B, NECAB1, SPSB1, CDH23, RXRG, MYBPH, SMCO1, GLDN, CARD19, LRRC42, ANTXR1, UBD, SEC24D, CIP2A, DNAJC28, PKIB, CFH, SERPING1, SCARA5, NT5M, GRIK4, TJP2, SQLE, RAB3A, WDR43, ADAM22, TIMP1, SCN3A, OVOL3, DNA2, PPP1R14A, TCF7, TRNP1, SH3BP5L, HIBADH, EXTL1, OMD, ABHD8, ADSS1, CPAP, THNSL1, MEOX2, UTS2R, TCN2, BST1, SLC11A1, CKAP2, STOX1, ACOT13, CKAP2L, SHCBP1, LGI4, FGL2, RAB20, GABARAPL1, OLFM3, CD302, LEPR, ENPP2, PVR, SGMS2, KDELR3, SLC6A20, EPHB2, LNP1, XPNPEP2, ITGAL, PLCB1, ACOX2, GTPBP3, CCL5, SRXN1, BAALC, DPP3, MRTO4, MFAP5, RASGRP1, CYYR1, HADH, DHTKD1, PCSK6, SLC5A3, AMT, TNXB, MLPH, KIF15, DAPK2, CDK1, P2RX4, KIT, TNNT1, CENPT, G6PD, TMEM204, RAB3B, TEAD4, CHRDL1, GFI1, KCNMB1, BNIP3, CCDC110, E2F1, BUB1, DPH6, FCMR, SGK1, HIGD2A, CEMIP, TGM1, CPLX1, KLHL27, ACSBG1, KLF2, SCUBE2, DYNLT5, CYP1B1, RRP8, CLSPN, MAB21L4, ENO1, IRX6, TMEM35A, MICAL2, RACGAP1, ARMCX2, PHLDA2, SLC22A3, ARHGEF16, MRPL39, RRM2, MASP1, GOT1, FGA, UBC, IKZF2, SCO1, LIPG, AXL, CACNA2D3, EIF4A1, ARMCX1, FBXO32, SMOC2, KRT80, TSPAN2, BRI3BP, LSAMP, KIF23, MGAM2, NKD2, GPR160, CLCN5, TK1, DGAT2, PDE4A, ACKR2, ETV4, CDCA7, ASB15, PCMTD1, FBXO7, SIAH1, TM6SF2, SEMA3D, INSYN1, SP4, NCAM1, LIG1, QDPR, PLPP3, ACAA2, ADAMTS16, WDR4, NCS1, ANGPTL1, HSPA12A, CCT2, DAPL1, DLGAP5, SHMT1, NWD1, CAMKK2, EXO5, TCHP, RAC2, MAP3K7CL, CSE1L, TBX3, CAMK2N2, ITGBL1, KLB, SEZ6, OSTC, SYPL2, HSPH1, ADIPOQ, H2AZ1, FANCC, EIF5A2, ATAD2, ITGB8, NDUFA5, PDE1A, PRF1, SHD, MED8, TMEM240, ATOSA, IER3, ITIH5, PACSIN3, MLLT11, TOM1L2, GATD3, BBS1, SLC6A6, PYCR1, TOP2A, CD3E, AVEN, MSN, EMILIN3, PXMP2, ODC1, S100A4, BRCA2, PTPN4, DAPK3, SBSPON, POLQ, KGD4, DPYSL3, FAAP24, HEATR1, FUZ, EPB41L4B, CSRP2, HMGCLL1, CDT1, RAD9B, PAICS, MAP2, GPT, GSTM3, C1QTNF6, BMP1, MGST2, RASD2, NPPA, TBX21, KCNK12, RAB34, NUDT12, SKA2, LAS1L, R3HCC1L, FBLIM1, GADD45G, ACSF2, CCN3, KIF18A, FBXO48, DECR1, CALCOCO1, CRELD2, MTAP, ZDBF2, NUCB2, TMEM51, COQ9, CDKN3, NUDT1, FOLR1, CDC20, DLG2, DDX39A, CYB5R1, MYLIP, FBXO43, NPM1, RAPH1, IGF2BP3, ISLR, DDX21, CDS1, TXNRD1, SELENOP, PRICKLE2, ASCC3, FEN1, MZT1, PPRC1, MMP11, ADAM23, CSMD1, RPL3L, CTPS1, HOOK2, MANEA, TM6SF1, TGFB2, SPDL1, ATRNL1, TPM4, ATF3, FICD, DSE, PTCD2, PUS1, TCAP, MPPED2, CST7, GKAP1, LCK, LMNB2, SLC22A15, GIPC1, PIK3IP1, HJV, CLIC1, RAD54L, ZNF404, ANGPT4, CES1, THRSP, NEGR1, NT5C1A, CIT, DGKD, CXCL9, PRDX3, GULP1, F2RL1, GSAP, CD109, ADIRF, STIL, SH3D19, PLEKHO1, SEC23B, NCF2, MGAT3, PROB1, PSMG4, ENC1, STUM, MRGPRF, LDHA, C4A, FPGT, TUBA8, MAGI1, SELL, SCIMP, TREM2, CAPG, ALDH2, VTN, MTHFD2, EHF, JAG2, TTPAL, GALR1, OTUD1, MTFMT, HYOU1, ITGB1, LRRC14B, FUNDC1, TSPOAP1, ARG1, ATP2A2, DDAH1, PRMT8, FHL2, PRG4, PPL, TEK, TP53INP2, RIPOR3, NRXN1, FGF1, CCBE1, APLP1, IL10RA, AQP7, DIAPH3, LTBP3, POMT2, RETREG1, LINGO1, NCAPG2, DDHD1, DOK5, CTSL, GNB5, AMACR, NOCT, SLC7A1, H2BC5, MAGIX, RFC4, AQP9, COX4I2, BUB1B, PRELP, SULT1A3, ORMDL3, GCA, MKI67, GLRX, SLC6A4, IKZF3, S100A6, SH2D2A, FRZB, NAALAD2, TMEM120B, ENPEP, BEST3, MMP25, CCL21, YARS1, HMGA2, UQCC6, CD68, CHN1, FAM53A, LYAR, CHCHD10, FADS1, MMRN1, SLC25A5, ZNF181, CCT8, STEAP3, LSS, ZC3H7A, CCDC138, NKIRAS1, RAB13, HSPA4, TSPAN11, MICAL1, ARL5B, TSPAN13, ABL2, ECHDC3, CAT, TOX, ART4, NIPAL1, ADCY6, ESR2, RNF135, ATRIP, NBL1, MGAM, RAPGEFL1, DPP4, SLC2A12, LMTK1, TMEM220, RANBP1, ZBTB26, KIF4A, ADGRV1, KLF5, PID1, TUBA1A, EBF2, SLC52A3, DPY19L1, AGO2, NDUFS1, TPX2, MRPS6, BORCS7, CPEB3, KCNJ5, TRIAP1, AIMP2, METTL1, LYVE1, SERTAD1, MCFD2, ARSL, IL1R2, ANLN, COL4A6, HEY1, SYTL2, SDHC, PMEPA1, PLK3, RCC2, EDA, PRSS23, TUBB, CAPN5, EPHX2, PLXNC1, KLF10, WFIKKN2, LRRC2, NTN1, TMEM132A, CD14, CD226, MSH5, NHERF2, CDKN1C, CXADR, CWF19L2, ALDH1A3, PDSS1, ACE, MCM10, MIGA2, OGN, MME, TMEM91, KLHL38, TCEA3, YPEL3, IL27RA, EZH2, ANOS1, RAMP1, ECM2, CSMD3, ABRACL, A2M, OSR1, FAM131A, LIN7B, GRIA3, ASB4, PGM3, CCNG2, ZPR1, DLGAP4, POSTN, HYI, LDHD, PLIN4, ZNF277, PEAR1, MLKL, GPR176, NLRC3, MIS18A, CAD, RHBDD2, MAP4K2, EFHC1, ECHDC2, ILF2, ABI2, PROCR, CYRIB, GINS2, LMNB1, NRCAM, TUBB2B, CCL14, CKM, CYTIP, MCM6, TSC22D3, LY75, DCN, OLFML1, NOTCH3, PTGER3, PTPRS, PLIN1, FN1, SLC6A2, EPDR1, PALM, MDGA1, TBC1D10C, TSPAN10, PRKAR1B, TNFSF18, DDIT4L, VCP, RMDN1, NUDT2, SCP2, ARHGDIA, PYGB, LMOD1, CALCRL, HTR1D, BBS10, POP1, WWC1, HEY2, CD5, PLEKHF1, SYT7, ABCA1, ACAT2, KIAA1143, SLC2A5, ZNF25, CD300LG, ROS1, JUNB, HSPB8, SLC38A3, TMTC1, SERPINB10, TMEM53, ADGRE1, KIF20A, SDF2L1, POLDIP2, MYC, NAV2, STX6, DCXR, ZNF804B, FCN1, MCM2, ILDR2, VSIG2, WDR45, CCNG1, FGB, HM13, GPX1, CADM2, SH2D1A, PEG10, ITGA3, KIRREL2, CPM, MTARC1, SPHK1, CALU, KCNG1, FARSA, ACADL, PHC2, CYFIP2, SRPX, PYROXD2, VASP, GADD45A, NRTN, HRC, CCT6A, NME1, PCLAF, FABP4, ROBO1, CMYA5, ABCA6, METTL22, SLC1A4, XCR1, FAM167B, CACNA2D2, PLA2G7, DAAM2, ACSL6, MUTYH, CACNA1H, TCEA2, TRAT1, IRS1, MTFR1, SSR3, SLC35E3, ANO3, CD36, SYNM, ASB11, FANCI, FLT4, ATP10A, MT-CO1, CLEC5A, METTL15, MYOC, SMS, COX19, EFHD1, CA8, MTBP, SCAMP1, COQ8A, NECAB3, ESCO2, DMRTA1, PANX1, TSTD1, ERCC6L, SRPK3, COL8A1, KPNA2, HNRNPAB, MYBPC3, RAPGEF4, LRRC59, TCF19, CDO1, PTP4A3, CHP2, ELOVL1, DNAH11, FBLN1, S100A10, EGR2, PERM1, ST6GALNAC2, FHL3, PLK2, FAM53B, NES, TRIM36, RD3L, ACO2, NMNAT3, SURF2, BGN, PPM1E, FIGN, IVNS1ABP, GSTO1, FDXR, HIPK2, FITM2, ZNF503, PPP1R3G, PTPN1, FOXO4, NID2, CD99L2, VPS72, IGSF23, SLC4A3, COL6A5, SLC7A7, RAMP3, ANKRD1, RAI14, GZMB, RERGL, ITGB5, ACTA1, MCM3, ITM2B, MAP3K8, RUNX3, IGSF3, ENHO, ABCA9, CTSF, EMP2, DUSP14, SHB, FRMD3, EMCN, GPC6, CDK15, AMIGO1, KCTD14, CCDC122, MCF2L2, PNPLA3, SACK1B, COX6A2, TMEM214, WDR62, PRRG2, RRAS2, GAP43, CLCF1, CLEC3B, MIPOL1, NUDT16, SERPINB9, MLYCD, AEN, MSTN, CACNB4, C1QTNF7, TCP1, CFL1, S100A11, ALDH5A1, ZNF84, JADE2, KBTBD3, NKAIN1, RGCC, LGALS8, KLHL40, SLC41A2, KIF22, SEPTIN4, CTHRC1, CAMK2A, QTRT1, MVP, ENOX2, FGFRL1, GUCY1A2, RTN4R, DTL, FADS3, ABTB3, ALDH4A1, NRIP2, STXBP5L, RFTN2, MYCT1, XPO6, BDH1, ITGB4, PFKM, EBF1, PCYOX1L, FLYWCH1, POLR1G, ZNF829, FN3K, LOXL1, BATF3, SELENOM, MAL, GFRA1, GPX3, RETSAT, YBEY, PEA15, RIN1, SEC61B, EXOC3L4, BMP5, GINS4, NPDC1, ARHGAP11A, ACTG1, SORL1, BAG1, BCKDHB, EPN2, UBE2B, RTN4, FGF16, CD96, ATPAF1, REM1, TMEFF2, KCNN3, ACBD4, ALDH6A1, CBR4, DEF8, WNT5A, IGF2BP2, ROBO2, RASIP1, GAS2L2, NTSR2, EGFR, STMN1, SLC22A16, KIF26A, ADAM8, RASL11B, LRP11, PRDX1, CSF3R, CRTAC1, LMTK2, KIF11, TM7SF2, RBM44, SHMT2, SACK1H, DIPK1B, SFRP5, COQ10A, MICALL2, MCM4, TIPE3, LGMN, LRRIQ3, CAMK1, CHAF1B, SIRT5, IGFBP5, STEAP4, NENF, SLC46A3, ANXA8, ZNF683, CSRNP3, GIN1, MCM7, TLCD1, GVQW3, CAMK4, WIPF3, TMEM106B, NR2F2, SGCG, RTN4RL1, GAS6, LAX1, FNDC1, FHL5, UCHL1, CISD1, CMTM8, CCL26, LHX6, CHMP2B, XKRX, TBX5, TECTA, BCAM, ARMC6, SPAG11B, B3GNT5, EMP3, SDHD, ADCY5, CPXM1, HMGCR, STAC3, LRRFIP1, IMPDH1, RPL36A, POPDC2, PRR11, RDH10, DUSP23, CEP126, RHOC, ZNF565, CHTF18, BMP2, MFHAS1, SEMA4D, AQP1, CCR1, FSD2, NDUFAF1, VGF, NHP2, LDB3, ANG, IL2RB, RRBP1, PTGR2, LIPE, FRMD5, NFU1, CTSW, KLF9, QSOX1, HSPA13, SECTM1, HMGCL, AZIN1, MR1, TPBG, F5, ITK, TMEM141, CNTN3, CLEC14A, SLPI, DHRS7C, TICRR, CFAP69, LTBP4, CSPG5, NADK2, PLA1A, SCD5, FAM169A, ADAMTSL1, TNFRSF19, SPRED3, CCPG1, ADGRG6, SSR4, CSRNP1, AOPEP, ADCY1, ANAPC11, MBD2, MANF, TLL1, SPIDR, DIRAS2, SLC16A7, ITGA2, ZFP14, AGAP2, NCAPG, RMI2, ZWINT, KAZALD1, SLCO4A1, HEXIM1, TMEM165, MNS1, SLC27A6, CHI3L1, GUCY1A1, FOSL2, NABP1, ITM2A, TNFRSF13C, GPD1, AATF, MFSD12, DMTN, CCN2, UNC13A, KLHL31, PDGFRL, DKC1, G3BP1, GLRX5, FHAD1, ANGPT1, PTPRU, SERPINE2, TONSL, ACTG2, SMAD9, AKAP7, VEGFD, PTPRZ1, WBP1, MELK, ALPK2, CD151, SPARCL1, ASPM, FBXW4, MCU, RNF19B, CENPI, SLC37A2, PLAC9, CLNK, NCEH1, PRRC2C, GNLY, AP1S2, KBTBD12, XKR4, MYH11, PROCA1, BOD1, P2RY14, CNN1, EBP, SLC25A34, SELENBP1, VAMP1, GPA33, CD82, GRTP1, FLNC, CFAP300, SPAG8, NIT2, GCDH, ENTPD7, PELI3, ULK2, PINK1, CDHR1, EPHB6, MGST1, NCAPD3, SAMD4A, GPATCH4, SGCA, DNAJC5G, MYLK, RBL2, MCM5, HSP90AA1, CHAF1A, SH3TC2, BBS2, CFD, VDR, TGFB1I1, ADAMTS15, CDH3, HAUS4, SCN7A, HAS1, ADAMTS5, ENPP3, TNFAIP6, PA2G4, CCN1, GJD4, ECRG4, HTRA3, GGT5, SMTN, AP2M1, CASTOR1, CCSAP, CD244, TXK, SARS1, TYMS, SEMA3G, TET3, SLC20A1, C3, LVRN, POLR3GL, TLCD5, LRP1B, ACTC1, NNT, C1QTNF1, MT-ND6, FSTL3, SH3YL1, MYOM2, NOX1, OSBPL6, CLPP, GALK1, RAB11FIP1, PLEKHF2, DNER, SEPTIN1, TCF15, ST6GALNAC6, MASTL, SHISA4, ARID5A, TNC, CHEK1, B2M, KCNAB1, CASP3, PNRC1, SOCS3, IL2RA, TOPAZ1, PARPBP, SLC17A9, PLAU, CYP26B1, PTPRCAP, AGBL2, PPAN, SLCO4C1, DOK4, FERMT1, MT3, MRPS16, PRRT1, ITGA8, GNAT1, VARS1, IGF2, IGSF6, KNTC1, ADAMTS9, FKBP10, EMB, CCDC68, ZNF770, PPP1R3A, PPIA, ORC1, CYP27A1, ABCA8, DUSP28, PIGZ, NPM3, RBM19, FHL1, FBL, BMP4, PGM1, KLHL24, BTBD8, GTF2H5, MAP9, TESK2, HHIP, ACKR3, GNL3, ITGA7, CPED1, HTR2B, LIF, LRRC39, SLITRK5, RGS20, CD2, TMEM52B, TDRKH, MYBL2, NDUFS7, MSR1, BAIAP2L1, MCUB, CCN5, PRKCG, STON2, NUAK1, OTUB1, LPL, CIDEA, EXOSC4, LMO2, DHRS3, STAT4, GMPPB, NMRAL1, GABRA3, E2F8, KIFC1, REXO2, ZDHHC14, TFPI, DDO, CEBPZOS, ASB2, PBK, KLRK1, FANCD2, SCUBE1, FJX1, GK5, GINS1, SLCO6A1, PRIMA1, DUSP5, TC2N, RASGRP2, UCK2, FXYD7, MEST, ADAMTSL3, ANXA5, PAK3, POLE, GNL3L, PPP1R14B, RRS1, RERG, SIX2, WDR77, MATN2, SRP72, CA14, ACTN1, TMEM52, HSF2, MMP17, ZAP70, DCLK2, MYBL1, TXLNB, STC2, VGLL3, SPATA20, PMP2, TUBB6, FBN2, RPL3, AGT, RBP1, PTH1R, CFI, ABCC9, RGS5, ITGA5, SPSB4, PCMTD2, ANXA2, SLC48A1, ARAP2, PRIM2, TMEM242, EMID1, PI16, ENO3, DHCR24, SDR39U1, ADGRD1, NPTXR, TMEM160, EFEMP2, DLD, NOP2, SPP1, SUN2, CDC6, CKAP4, UFSP2, CD38, CCDC85C, RHNO1, CD44, EHD3, ETFRF1, PLP2, IFRD1, ADA2, SNRK, NOP56, ADAM12, ADGRG5, LSMEM2, CCK, RABGGTA, PCCA, PLPP4, MT-ND1, MAP3K6, PARD3B, CD74, UHRF1, CCDC89, IL12RB2, GNAO1, PCED1A, NOL6, DMAC2L, ACSL4, DNASE1L1, CDCA5, NALF2, ARRDC3, NCAPD2, GAN, NUCLEOLIN, MTMR7, ESD, VASH1, CCL24, PARD6G, MRPS30, MAPK12, HARS1, LY9, CXCL12, EIF4G1, GSTK1, INSIG1, TRPC3, DNAJC17, EXOSC2, TMEM71, ADAMTS20, HMGA1, RGMA, PKNOX2, CPE, SLC5A6, GPC3, SERPINE1, ADHFE1, ATOSB, DYNLT1, TENM1, COPG1, FAM13C, WEE1, CDC42EP4, NUDT7, MYO7A, RAD51, AFAP1, FZD5, CENPF, DES, CDIP1, FSCN1, CAMK2N1, TLR2, CCDC167, NSUN2, MYL1, NYAP2, ABI3BP, PANK1, MAFG, CD3D, RBM3, FMO5, DDIT4, TLR5, ROR1

Column: 12864_2025_11783_MOESM5_ESM.xlsx-SHEET-Unnamed_3
Genes (25): SPP1, DES, HIF1A, ADCY5, PLAUR, ACAT2, TIMP1, TKTL2, TK1, CAD, NPPA, CACNA2D2, ITGB1, ITGB8, ITGA3, ENO1, PFKM, ITGA2, ITGA5, CDS1, CAMK2A, SERPINE1, TNC, CTSL, FN1

Column: 12864_2025_11783_MOESM6_ESM.xlsx-TH_VS_YH-Unnamed_1
Genes (7): NPPA, CTSL, ITGA3, ITGB1, CACNA2D2, ENO1, ACAT2
